Gene lists read by software from the paper's tables and supplementary files (Rummagene). Names were converted to human gene symbols, whatever the organism studied; row order is not kept.

Genes (11): ASCL1, CDKN1C, DLL1, HES6, MFNG, MYCL, MYCN, NOTCH1, PTPRJ, SATB1, SOX8
Column: 41467_2021_Article_21117.nxml--Bulk_RNA_seq_of_connected_vs_non-connected_tumor_cells_in_vivo
Caption: characterized by TM network deficiency15 (Fig. 7a). Compared to the TM- and network proficient S**2**  The NOTCH1 pathway is activated in human oligodendrogliomas compared to glioblastomasNOTCH1 pathway activationGeneSOX8DLL3HEY1MYCHES6DLL1SATB1ZMIZ1NOTCH1CDKN1BCCND1ASCL1CDKN1APTPRJJAG1

Genes (15): ASCL1, CCND1, CDKN1A, CDKN1B, DLL1, DLL3, HES6, HEY1, JAG1, MYC, NOTCH1, PTPRJ, SATB1, SOX8, ZMIZ1
Column: 41467_2021_Article_21117.nxml--Molecular_human_glioblastoma_vs_molecular_human_oligodendroglioma

Paper: PMC7881116
